Paper: PMC4190001
Source: Rummagene, which extracts columns of genes from supplementary tables. Genes are given as human symbols even where the study used another organism, and not in the table's order.

Column: nihms571296.pdf-1-Unnamed_0
Genes (5): DSP, GLA, PKP2, MYL3, BRCA2

Column: NIHMS571296-supplement-Supplementary_Table_6.doc-0-Gene; NIHMS571296-supplement-Supplementary_Table_4.doc-0-Gene; NIHMS571296-supplement-Supplementary_Table_5.doc-0-Gene
Caption: Using the UCSC genome browser’s hg19 human genome reference exon annotations for the **5**
Genes (56): RYR2, MSH6, VHL, PRKAG2, BRCA2, LMNA, PKP2, SDHD, BRCA1, TMEM43, GLA, PTEN, MUTYH, COL3A1, APOB, TPM1, TSC2, DSC2, TNNT2, CACNA1S, SCN5A, LDLR, PCSK9, PMS2, KCNQ1, TNNI3, MEN1, WT1, SMAD3, TGFBR1, SDHB, ACTA2, TGFBR2, DSP, FBN1, STK11, SDHC, MYH11, ACTC1, RB1, MLH1, SDHAF2, RET, RYR1, KCNH2, MYBPC3, MYL3, MYLK, TSC1, MSH2, DSG2, TP53, NF2, MYL2, APC, MYH7
